Paper: PMC7774771
Gene lists read by software from the paper's tables and supplementary files (Rummagene). Names were converted to human gene symbols, whatever the organism studied; row order is not kept.

Column: EC-20-0311.nxml--Gene
Caption: expression. The genotypes corresponding to these SNPs were determined in the Dutch discovery cohort (15**4**)  Genetic distribution of genetic variants in PI3K, Akt and mTOR genes in the Romanian cohort of thyroid carcinoma patients (n = 159) and healthy controls (n = 260)Dose-dependentAKT1AKT2AKT3MTORPIK3CA
Genes (5): AKT1 AKT2 AKT3 MTOR PIK3CA
